Paper: PMC10528410
Gene lists read by software from the paper's tables and supplementary files (Rummagene). Names were converted to human gene symbols, whatever the organism studied; row order is not kept.

Column: v1.xml-Table_1-ID
Genes (11): A4GALT GSTM1 GSTM3 GSTM4 LAYN MSMB NTN4 POGLUT3 SNUPN TLR1 TNFRSF6B

Column: v1.xml-Table_2-ID
Genes (8): AIF1 ANXA4 ASIP GUSB HAPLN4 HDGF RSPO3 TAPBP

Column: v1.xml-Table_3-ID
Genes (12): CTSS EGF LAYN MICB NTN4 PLA2G2A PLG RSPO3 SERPINA1 SERPINA3 SERPINA5 TNFRSF6B

Column: v1.xml-Table_4-ID
Genes (7): A4GALT GSTM1 GSTM4 LAYN SERPINA3 SNUPN TLR1
